Paper: PMC11103861
Gene lists read by software from the paper's tables and supplementary files (Rummagene). Names were converted to human gene symbols, whatever the organism studied; row order is not kept.

Column: 11658_2024_592_MOESM3_ESM.docx-2-Unnamed_1
Genes (10): CCR7 CD163 CD209 CD27 CD81 CD8A IL10 IRF5 MRC1 VCAM1
